Gene lists read by software from the paper's tables and supplementary files (Rummagene). Names were converted to human gene symbols, whatever the organism studied; row order is not kept.

Genes (66): TLR1, CXCL6, CD40, TLR5, CCL7, CCL5, CCL4, IL6, CCL13, CD14, IL1A, CXCL5, CCL22, MYD88, CCL11, CCL17, TLR3, IL15, NR3C1, CXCL3, TOLLIP, TIRAP, CCL21, CCL24, FOS, CXCL9, CXCR4, CXCL10, IL1RN, CCR7, CCR2, TLR6, SELE, CCL19, IL22, IL1R1, FASLG, PTGS2, IL23A, CCL23, IL9, LY96, TNF, ITGB2, CCR3, RIPK2, CXCL1, CCL16, LTB, CXCL2, IL10RB, C3, NOS2, CSF1, IL6R, CCL2, CCR4, TLR2, IL18, TLR4, CCL3, CD40LG, CEBPB, TLR7, LTA, C3AR1
Column: opth-8-799.nxml--A
Caption: markers. Interestingly, there were notable differences between the groups with regard to inflammatory mediators (**Table 2**)  Differences in expression of immune response-related genes analyzed by qRT-PCR arrayGeneSELEIL-6CCL16TNFCCL2CXCL3CCL13CCL3CXCL5CCL4FOSLTACCL19IL-1βCCL24CCL22IFN-γIL-23ACXCL2TLR4TLR2IL-15LY96BCCL7RIPK2CD14CCL23CXCL9TLR1CD40LGMYD88CCL21TLR7IL10RBTIRAPCSF1CCL11TLR3NF-κBCXCL10CCL17LTBTOLLIPIL1R1CCL5TLR6IL1ABCL6,CEBPBNR3C1CNOS2IL-8CXCL1IL-1RNCCR3FASLGCXCL6CCR2C3IL-22C3AR1PTGS2IL-18CD40IL-6RIL-1RAPCCR4IL-9ITGB2CXCR4TLR5CCR7

Paper: PMC4010629
